Paper: PMC5344681
Gene lists read by software from the paper's tables and supplementary files (Rummagene). Names were converted to human gene symbols, whatever the organism studied; row order is not kept.

Column: mmc2.xlsx-Evidence_HPF1ko_PARP1-Unnamed_9
Caption: were radically decreased in ΔPARP-1 cells compared to wild-type cells (Figures 1B and S1A; **Table S1**)  Table S1. MaxQuant Evidence Tables from SILAC Experiments Performed in This Work, Related to Figures 1, S1, and S2Evidence_PARP1ko_Hx: all identified peptide features from SILAC experiments from Figure 1A. ADPr_evidence_PARP1ko_Hx: ADPr identified peptide features from SILAC experiments from Figure 1A. Evidence_HPF1ko_Hx: all identified peptide features from SILAC experiments from Figure 1F. ADPr_Evidence_HPF1ko_Hx: ADPr identified peptide features from SILAC experiments from Figure 1F. Evidence_HPF1ko_PARP1: all identified peptide features from SILAC experiments from Figure S2G. ADPr_Evidence_HPF1ko_PARP1: ADPr identified peptide features from SILAC experiments from Figure S2G
Genes (895): ABI1 ABI2 ACADVL ACAT1 ACIN1 ACP1 ACSL3 ACTB ACTG1 ADA ADRM1 AHCY AHNAK AIFM1 AIMP1 AIP AKAP12 AKAP17A ALCAM ALDH18A1 ALDH1B1 ALYREF ANAPC13 ANAPC15 ANXA1 ANXA2 APLF APMAP APOL2 APP ASNSD1 ATAD3A ATP1A1 ATP2A2 ATP5F1A ATP5F1B ATP5F1C ATP5F1D ATP5IF1 ATP5ME ATP5PD ATP5PF ATP5PO AURKAIP1 B2M BAG2 BAG3 BANF1 BAX BCAP31 BCAS2 BCLAF1 BLOC1S2 BOLA2 BOLA3 BORCS7 BRK1 BSG BTF3 C11orf98 C19orf25 C1QBP C2CD2 C2CD3 C8orf82 CALD1 CALR CALU CANX CAPRIN1 CAPZA1 CAPZA2 CAPZB CARHSP1 CARMIL2 CASC3 CAVIN1 CAVIN2 CBFB CBX3 CCAR2 CCDC12 CCDC124 CCDC47 CCDC50 CCDC82 CCDC86 CCT2 CCT3 CCT4 CCT5 CCT6A CCT7 CCT8 CD2AP CD2BP2 CD44 CD63 CDC26 CDC5L CDH2 CEBPB CETN2 CFL1 CHAMP1 CHCHD3 CHCHD4 CHCHD6 CHMP1A CHMP4A CHMP4B CIAO2B CIRBP CKAP4 CKMT1A CLINT1 CLPTM1 CLTA CLTB CLTC CMC1 CNBP CNN2 CNN3 CNOT12 CNOT2 CNPY3 COA3 COL1A1 COL4A2 COMT COPB2 COPE CORO1C COX17 COX4I1 COX5A COX5B COX6B1 COX7A2 CPOX CPPED1 CREB1 CRKL CSE1L CSNK2B CSRP1 CSRP2 CSTF2 CTNNB1 CTNND1 CTPS1 CTSC CTSD CTTN CUX1 CWC15 CYB5A CYB5R3 CYFIP1 DAD1 DAG1 DBN1 DBT DCD DCTN2 DCTPP1 DDA1 DDB1 DDX1 DDX17 DDX21 DDX3X DDX5 DECR1 DHCR7 DHRS2 DHX9 DIABLO DKC1 DLAT DLD DLG1 DLST DNAJA1 DNAJB11 DNAJB2 DNAJC10 DNAJC7 DNPEP DPY30 DPYSL2 DSC1 DUT DYNC1I2 DYNLL1 DYNLL2 DYNLRB1 EBNA1BP2 EDF1 EEA1 EEF1B2 EEF1D EEF1G EEF2 EHMT2 EIF2S1 EIF3A EIF3B EIF3H EIF3I EIF4B EIF4H ELOB EMC2 EMD ENAH ENO1 ENO3 ENY2 EPB41L3 EPRS1 ERH ERLEC1 ERLIN2 ERP29 ESYT1 EWSR1 EXOSC2 EXOSC4 EZHIP EZR FADS2 FAM168A FARSA FARSB FASN FAU FHL2 FIP1L1 FLG2 FLNA FLNC FN1 FN3KRP FNTA FOSL2 FUBP1 FUS FXR1 G3BP1 G3BP2 G6PD GAB3 GANAB GAPDH GAPDHS GART GATAD2A GATAD2B GATD3 GEMIN5 GIGYF2 GLA GLG1 GLRX5 GLUL GNAI2 GON7 GPC1 GPD2 GPS2 GRSF1 GSR H1-0 H1-10 H1-2 H1-4 H3-7 H4C1 HADHA HADHB HAGH HBA1 HCFC1 HDAC1 HDLBP HEXIM1 HIVEP2 HK1 HLA-B HLTF HM13 HMBOX1 HMCES HMGA1 HMGA2 HMGB1 HMGN1 HMGN2 HNRNPA0 HNRNPA1 HNRNPA2B1 HNRNPA3 HNRNPAB HNRNPC HNRNPD HNRNPDL HNRNPF HNRNPH1 HNRNPH3 HNRNPK HNRNPL HNRNPM HNRNPR HNRNPU HNRNPUL1 HP1BP3 HPF1 HRNR HSD17B10 HSD17B4 HSDL2 HSP90AA1 HSP90AB1 HSP90B1 HSPA5 HSPA8 HSPA9 HSPB1 HSPD1 HSPE1 HSPH1 HUWE1 HYOU1 HYPK IBA57 IDH3B IGF2R ILF3 IMMT IMPDH2 INIP INO80C ISCA2 ISOC2 ISY1 ITGA3 ITGB1 JPT1 JUND KARS1 KGD4 KHDRBS1 KHSRP KIF2C KPNA2 KPNA4 KPNB1 KRT1 KRT10 KRT14 KRT16 KRT18 KRT19 KRT2 KRT5 KRT6B KRT8 KRT9 KTN1 L1CAM LAMC1 LAMP1 LAMP2 LAMTOR1 LAMTOR5 LANCL2 LASP1 LBR LEO1 LGALS1 LGALS3BP LIG3 LIMA1 LIMD1 LIN7C LMAN1 LMNA LMNB1 LMNB2 LRP1 LRPAP1 LRPPRC LRRC59 LRRFIP1 LSM12 LTV1 LUC7L LYRM7 LYSMD2 MAD1L1 MAP1B MAP4 MARCKS MARCKSL1 MAT2A MAT2B MATR3 MAX MBNL1 MCAM MCM3 MCM4 MCM5 MCM6 MCM7 MCMBP MCRIP1 MFAP1 MIF MLEC MMP14 MPHOSPH6 MRPL12 MRPL14 MRPL40 MRPL49 MRPL52 MRPL54 MRPL55 MRPS22 MRPS23 MRPS26 MRPS28 MRPS5 MTAP MTFR1L MTHFD1 MVP MYCBP MYH10 MYH9 MYL6 NACA NAP1L1 NAP1L4 NASP NDUFA8 NDUFAF2 NDUFS1 NDUFS3 NDUFS4 NDUFS5 NDUFS6 NDUFV2 NDUFV3 NFU1 NFYA NLRP6 NOLC1 NOMO1 NONO NOP10 NPM1 NPM3 NRGN NUCB1 NUCLEOLIN NUDC NUDT16 NUMA1 NUP155 NUP214 NUP93 OCIAD1 OPA1 OS9 OTUD7B P4HB PABPC1 PABPC4 PABPN1 PACRGL PAF1 PAGR1 PALLD PARK7 PARP1 PARP2 PAXX PBDC1 PCBP1 PCBP2 PCDHGB2 PCLAF PCNA PCNP PDAP1 PDCD2L PDCD6 PDHA1 PDHB PDHX PDIA3 PDIA6 PDLIM4 PDP1 PEF1 PES1 PFDN1 PFDN2 PFDN4 PFDN6 PFN2 PGRMC1 PHB1 PHB2 PHGDH PKM PLEC PLOD1 PLP2 PLRG1 PLXNB2 PML PNKP PNN POLR1C POLR2C POLR2E POLR2F POLR2K POLR3G PPIA PPM1G PPP1CA PPP1CB PPP1CC PPP1R10 PPP1R12A PPP2R1A PPP2R2A PPP3CA PPP4C PQBP1 PRAF2 PRDX1 PRDX2 PRDX3 PRDX4 PRDX5 PRKCSH PRKDC PRMT1 PRPF19 PSAP PSMA1 PSMA2 PSMA3 PSMA4 PSMA5 PSMA6 PSMA7 PSMB1 PSMB4 PSMB5 PSMB6 PSMB7 PSMC1 PSMC2 PSMC3 PSMC4 PSMC5 PSMC6 PSMD11 PSMD2 PSMD4 PSMD5 PSMD6 PSME3 PTBP1 PTMA PURB PYGO2 PYM1 RAB10 RAB1A RAB34 RAB5C RAB7A RAD23B RALGAPA1 RAMAC RANBP1 RAVER1 RBBP4 RBBP5 RBBP7 RBM14 RBM25 RBM3 RBM4 RBM8A RBMX RCC2 RCN1 RCN2 RCN3 RFC1 RHOA RING1 RMI2 RNPS1 RPA1 RPA2 RPA3 RPL10 RPL10A RPL11 RPL12 RPL13 RPL13A RPL14 RPL15 RPL18 RPL18A RPL19 RPL21 RPL22 RPL23 RPL23A RPL24 RPL26 RPL26L1 RPL27 RPL27A RPL28 RPL29 RPL3 RPL31 RPL32 RPL34 RPL35 RPL35A RPL36 RPL37 RPL38 RPL4 RPL5 RPL6 RPL7 RPL7A RPL8 RPL9 RPLP1 RPLP2 RPN1 RPS11 RPS12 RPS13 RPS14 RPS15 RPS16 RPS18 RPS19 RPS2 RPS20 RPS21 RPS23 RPS24 RPS25 RPS27A RPS28 RPS29 RPS3 RPS3A RPS4X RPS5 RPS6 RPS7 RPS8 RPS9 RPSA RRBP1 RRM2 RRP15 RRP9 RTCB RTN4 RTRAF RUNX1 RUVBL1 RUVBL2 S100A10 S100A13 SAE1 SAFB SARNP SBSN SCARB2 SCD SCOC SDC4 SDF2 SDF2L1 SDF4 SDHA SDHB SEC13 SEC16A SEC22B SEC61B SERBP1 SERPINH1 SET SF1 SF3A1 SF3A3 SF3B1 SF3B2 SF3B4 SFN SFPQ SFXN1 SH3KBP1 SKIC8 SKP1 SLAIN2 SLC1A5 SLC25A13 SLC25A3 SLC25A5 SLC35F6 SLC39A10 SLC39A7 SLC3A2 SLC7A5 SLIRP SMAP1 SMARCC1 SMARCE1 SMC4 SNAP29 SNRPD1 SNRPD2 SNRPD3 SNRPE SNRPF SNRPG SNW1 SON SPARC SPC24 SPCS2 SPTAN1 SPTBN1 SQSTM1 SRA1 SRP14 SRP9 SRRM1 SRRM2 SRSF1 SRSF10 SRSF2 SRSF3 SRSF4 SRSF5 SRSF6 SRSF7 SRSF9 SRXN1 SS18 SS18L1 SSBP1 SSR4 SSRP1 STARD5 STK4 STMN1 STOML2 STRN STRN3 STT3A SUB1 SUGT1 SUMO2 SUPT16H SYNE2 SZRD1 TAF15 TAGLN2 TARDBP TCOF1 TCP1 TFAM TFCP2 TFE3 TFG TFRC THRAP3 TIMM10 TIMM50 TIMM8A TIMM8B TIMM9 TJAP1 TK1 TK2 TMA7 TMED10 TMEM258 TMEM41B TMEM43 TMPO TMX1 TNPO1 TOMM22 TOP1 TOR1AIP1 TP53BP1 TPD52 TPD52L2 TPM1 TPM2 TPM3 TPM4 TPP1 TPR TRA2A TRA2B TRIM28 TRPS1 TSSC4 TUBB TUBB4B TUFM TXN TXNDC12 TXNDC5 UBAP2L UBE2D3 UBE2G2 UFD1 UHRF1 UQCRB UQCRC1 UQCRC2 UQCRH VAPA VCP VDAC1 VDAC2 VGF VIM VPS11 VPS72 WASF2 WBP4 WDR45B WDR48 WDR5 WFS1 WRN XPC XPO1 XRCC1 XRCC4 XRCC5 XRCC6 XRN2 XTBD1 YAP1 YBX1 YBX3 YTHDF1 YTHDF2 YWHAB YWHAE YWHAG YWHAH YWHAQ YWHAZ ZC3H14 ZC3H15 ZC3H18 ZC3H4 ZC3HAV1 ZNF185 ZNF207 ZNF326 ZNF830 ZRANB2 ZYX

Column: mmc2.xlsx-ADPr_Evidence_HPF1ko_PARP1-Unnamed_9
Genes (16): C2CD2 C2CD3 GAB3 HIVEP2 LRP1 NLRP6 OTUD7B PACRGL PARP1 PCDHGB2 RALGAPA1 SRA1 STARD5 SUGT1 TK2 VPS11

Column: mmc4.xlsx-ADPr_on_Serine-Unnamed_2
Caption: the dataset generated by Martello et al. (2016) yielded over 250 localized S-ADPr sites (**Table S3**)  Table S3. Identification of Serine ADPr Sites after Re-analysis of the Dataset Generated by Martello et al. (2016), Related to Figure 4List of serine ADPr sites after manual inspection of spectra pinpointing ADPr on serine residues. To consider a peptide as modified on serine, we required the presence of fragment ions with either the intact ADP-ribose or phosphoribose (resulting from the loss of AMP) pointing to ADPr on serine. For localization we disregarded fragment ions for which it is impossible to distinguish between an original lack of modification and complete loss of ADPr during fragmentation. See Experimental procedures for further details. Representative high-resolution HCD fragmentation MS/MS spectra of localized serine ADP-ribosylation sites are available at http://dx.doi.org/10.17632/pmvv5mdmrm.1
Genes (217): ACTR8 ADNP AHCTF1 ALKBH5 ANKRD11 APEX2 ATAD5 AVPI1 BAHD1 BARD1 BCLAF1 BCORL1 BLM BRD3 CALD1 CAVIN1 CCDC86 CDC20 CDC27 CDCA2 CDK13 CDKN2AIP CENPV CGGBP1 CHAF1A CHAMP1 CHD1 CHD1L CHD2 CHD7 CHD9 CHTF8 CIAPIN1 CUL4B CWC22 CXXC1 CXXC5 DCAF13 DDX27 DDX39A DDX42 DDX50 DEK DHX36 DHX38 DHX40 DIDO1 DIMT1 DLX6 DMAP1 DNMT1 DNTTIP2 ECT2 EHMT1 ENSA ESCO2 ETV3 FAM133B FAM76B FANCI FBXL6 FOXK1 FSAF1 GAS2L3 GATAD2A GPATCH11 GTSE1 H1-2 H3-3B H3C15 HELLS HMCES HMGA1 HMGN1 HMGN2 HMGN3 HMGN4 HMGN5 HNRNPA1 HNRNPA3 HNRNPC HNRNPLL HNRNPU HOXB4 HP1BP3 JRK KAT6A KDM2B KHDRBS1 KIFC1 KNOP1 LHX9 LIG1 LIG3 LLPH LMNA MAP4 MAP7D1 MAPRE1 MBD2 MBD4 MCM10 MGA MKI67 MLLT3 MPG MSH6 MTA1 MTF2 NCOA7 NCOR2 NELFE NFIA NFRKB NKIRAS2 NOLC1 NOP2 NOP9 NSD1 NSD2 NSD3 NUFIP1 NUMA1 NUSAP1 ORC1 PABPN1 PARP1 PBRM1 PCMT1 PEG10 PES1 PHC2 PHF10 PHF2 PIMREG PINX1 PNRC1 POLA1 POLDIP3 POLR1G POP1 POP4 PPHLN1 PPIL2 PPM1D PRCC PRKDC PRRC2A RACGAP1 RAD54B RAI1 RBM27 RBM33 RBM34 RBMX RFX5 RNF168 RPL31 RPL8 RPS19BP1 RPS6KA4 RRP1B RTF1 SART1 SCAF11 SERBP1 SLF2 SMNDC1 SPIN1 SPTY2D1 SRCAP SREK1IP1 SRSF1 SUN1 TCF19 TCF7L2 TCOF1 TICRR TMPO TOX4 TPX2 TRIP12 TRPS1 TSHZ2 USP1 WBP11 WDHD1 WIZ XPC YLPM1 ZBTB5 ZCRB1 ZFP37 ZFP62 ZMYM4 ZNF217 ZNF22 ZNF281 ZNF282 ZNF286A ZNF302 ZNF316 ZNF432 ZNF440 ZNF462 ZNF512B ZNF562 ZNF614 ZNF615 ZNF622 ZNF644 ZNF721 ZNF766 ZNF768 ZNF92 ZSCAN29 ZZZ3
